Paper: PMC11597167
Source: Rummagene, which extracts columns of genes from supplementary tables. Genes are given as human symbols even where the study used another organism, and not in the table's order.

Column: pharmaceuticals-17-01441.nxml-Table_5-Genes
Genes (14): PICALM, BIN1, APOE, ABCA7, APP, CLU, CCL5, CD33, PSEN1, CR1, MMP9, TNF, SORL1, CD2AP
